Paper: PMC6064847
Gene lists read by software from the paper's tables and supplementary files (Rummagene). Names were converted to human gene symbols, whatever the organism studied; row order is not kept.

Column: JAH3-7-e008108-s001.xlsx-STable_1-Table_S1_Biomarker_assay_performance_characteristics; JAH3-7-e008108-s001.xlsx-STable_2-Table_S2_Correlation_between_biomarkers; JAH3-7-e008108-s001.xlsx-STable_3-Table_S3_Multivariable-adjusted_associations_of_single_biomarkers_and_cardiovascular_outcomes
Caption: in gene expression analyses; and (4) discovery proteomics in the FHS or elsewhere (Table **S1**)  Table S1. Biomarker Assay Performance Characteristics Table S2. Correlation Between Biomarkers Table S3. Multivariable‐Adjusted Associations of Single Biomarkers and Cardiovascular Outcomes Table S4. Age‐ and Sex‐Adjusted Associations of Biomarkers and Cardiovascular Outcomes  Click here for additional data file
Genes (56): ADAM15, ADM, AGER, AMBP, ANGPTL3, APOA1, APOB, B2M, BCHE, C2, CCL2, CD14, CD163, CD40LG, CD5L, CDH13, CLEC3B, CLU, CNTN1, COL18A1, CRP, CXCL12, CXCL16, DPP4, EFEMP1, FBN1, FGF23, GAPDH, GDF15, GP5, GRN, IGF1, IGFBP1, IGFBP2, IGFBP3, IL6ST, KLKB1, LDLR, LPA, MCAM, MMP8, MMP9, MPO, NCAM1, NRCAM, PMP2, PON1, PPBP, REG1A, SAA1, SELP, SERPINA10, SERPINE1, TIMP1, TSC22D3, VEGFA

Column: JAH3-7-e008108-s001.xlsx-STable_4-Table_S4_Age-_and_sex-adjusted_associations_of_biomarkers_and_cardiovascular_outcomes
Genes (54): ADAM15, ADM, AGER, AMBP, ANGPTL3, APOA1, APOB, B2M, BCHE, C2, CCL2, CD14, CD163, CD40LG, CD5L, CDH13, CNTN1, COL18A1, CRP, CXCL12, CXCL16, DPP4, EFEMP1, FBN1, FGF23, GAPDH, GDF15, GP5, GRN, IGF1, IGFBP1, IGFBP2, IGFBP3, IL6ST, KLKB1, LDLR, LPA, MCAM, MMP8, MMP9, MPO, NCAM1, NRCAM, PMP2, PON1, PPBP, REG1A, SAA1, SELP, SERPINA10, SERPINE1, TIMP1, TSC22D3, VEGFA

Column: JAH3-7-e008108.nxml--Unnamed_0
Caption: positively associated with incident ASCVD (FDR‐q <0.05 for all; P‐value range from 3.6×10−6 to **2**)  Single Biomarker Multivariable‐Adjusted Associations With Cardiovascular OutcomesAtheroslerotic CVD (N=392)TIMP1B2MREG1ACystatin‐Cd_TroponinAGP1sICAM1Heart failure (N=226)GDF15ADMCRPIGFBP1CD14MPOUCMGPEFEMP1GRNAdipsinIGFBP2ResistinA1MCLEC3BAll‐cause mortality (N=755)NT‐proBNPd_IL6FGF23MMP8IGF1CD5LSAA1MMP9BCHEPON1MCP1sGP130CeruloplasminCOL18A1IGFBP3CNTN1KLKB1PMP2CVD death (N=167)NRCAMCDH13LDLRADAM15d_FLT3FBNd_CSF2RB
Genes (34): ADAM15, ADM, AMBP, B2M, BCHE, CCL2, CD14, CD5L, CDH13, CLEC3B, CNTN1, COL18A1, CRP, EFEMP1, FBN1, FGF23, GDF15, GRN, IGF1, IGFBP1, IGFBP2, IGFBP3, IL6ST, KLKB1, LDLR, MMP8, MMP9, MPO, NRCAM, PMP2, PON1, REG1A, SAA1, TIMP1
